Paper: PMC7325074
Gene lists read by software from the paper's tables and supplementary files (Rummagene). Names were converted to human gene symbols, whatever the organism studied; row order is not kept.

Column: 40364_2020_Article_203.nxml--m
Genes (14): YTHDF3, QPCT, GC, ALKBH5, FTO, BGLAP, METTL14, YTHDF2, YTHDC1, HYCC1, VIRMA, YTHDF1, METTL3, WTAP
